Paper: PMC8842873
Source: Rummagene, which extracts columns of genes from supplementary tables. Genes are given as human symbols even where the study used another organism, and not in the table's order.

Column: 12935_2022_2483_MOESM9_ESM.xlsx-Sheet1-Gene; 12935_2022_2483_MOESM8_ESM.xlsx-Sheet1-Gene
Caption: of GSDM family genes was significantly correlated (P < 0.05) with drug sensitivity in 30**9**  Additional file 9: Data S2. The correlation coeffecient for the Heatmap in Figure 3B
Genes (6): GSDMA, GSDMB, GSDMC, GSDMD, GSDME, PJVK
